Paper: PMC9205783 (part 1 of 2)
Source: Rummagene, which extracts columns of genes from supplementary tables. Genes are given as human symbols even where the study used another organism, and not in the table's order.

Column: 41591_2022_1850_MOESM5_ESM.xlsx-Fig3_b-c-Gene_name
Genes (362): A1BG, A2M, ACLY, ACTA2, ACTB, ACTBL2, ACTN1, AFM, AGT, AHSG, ALB, ALCAM, ALDH1A1, ALDOA, ALDOB, AMBP, ANK1, ANPEP, ANTXR1, ANXA2, AOC3, APCS, APMAP, APOA1, APOA2, APOA4, APOB, APOC1, APOC3, APOD, APOE, APOF, APOH, APOL1, APOM, ARF3, ATP5F1A, ATP5F1B, ATRN, AZGP1, B2M, BCHE, BLVRB, BTD, C16orf46, C1QB, C1QBP, C1QC, C1R, C1RL, C1S, C2, C3, C4A, C4B, C4BPA, C5, C6, C7, C8A, C8B, C9, CA1, CA2, CA3, CALM2, CALR, CAMP, CAT, CCT2, CCT3, CCT5, CCT6A, CCT7, CCT8, CD109, CD14, CD44, CD5L, CDH13, CDH5, CDHR2, CES1, CFD, CFH, CFHR1, CFI, CFL1, CFP, CHI3L1, CLEC3B, CNDP1, COL18A1, COL3A1, COL6A1, COL6A3, COLEC11, COMP, CP, CPB2, CPN2, CRP, CST3, CYB5R3, DCD, DEFA1, DPP4, DSG2, ECM1, EEF1A1, EEF2, EFEMP1, EIF4A1, EIF5A, ENO1, ENPEP, ERAP1, ERAP2, ERN1, ETF1, F10, F11, F12, F13A1, F2, F5, F7, F9, FAH, FARSB, FASN, FBLN1, FCN3, FERMT3, FGA, FGB, FGG, FGL1, FLNA, FN1, FTL, FUCA1, G6PD, GALE, GANAB, GAPDH, GC, GDI2, GGH, GLIPR2, GOLGA4, GOLM1, GPLD1, GPX3, GSN, GSR, GSTO1, H2BC12, H4C1, H6PD, HABP2, HBA1, HBB, HBD, HBG1, HBG2, HNRNPA1, HNRNPA2B1, HNRNPK, HP, HPR, HPX, HRG, HRNR, HSP90AA1, HSP90AB1, HSP90B1, HSPA5, HSPA6, HSPA8, HSPA9, HSPD1, HSPG2, ICAM1, ICOSLG, IGFALS, IGFBP2, IGFBP3, IGFBP7, IGLL5, ILK, ITGB3, ITIH1, ITIH2, ITIH3, ITIH4, ITSN1, JCHAIN, KLKB1, KNG1, KRT1, KRT10, KRT14, KRT16, KRT17, KRT18, KRT2, KRT5, KRT6A, KRT6B, KRT9, LAMP1, LAMP2, LBP, LCAT, LCP1, LDHA, LDHB, LGALS3BP, LMAN2, LNPEP, LOC102724971, LPA, LRG1, LTA4H, LTBP1, LTF, LUM, LYVE1, LYZ, MAN1A1, MASP1, MASP2, MBL2, MCAM, MGP, MIA3, MIF, MINPP1, MMRN2, MRC2, MST1, MYH9, MYL12A, MYL6, NACA, NEO1, NME2, NPEPPS, NRP1, NUCLEOLIN, ORM1, ORM2, P4HB, PCOLCE, PCYOX1, PDIA3, PDIA4, PDIA6, PEPD, PF4, PFN1, PGD, PGK1, PGLYRP2, PIGR, PKM, PLG, PLXDC2, PNP, PON1, PON3, PPA1, PPBP, PPIA, PRDX1, PRDX2, PRDX3, PRDX5, PRDX6, PROC, PROCR, PROS1, PSMB2, PSMD1, PSME1, PTMA, PVR, PZP, QSOX1, RAB11B, RAB2B, RAP1B, RARRES2, RBP4, RPL14, RPL18, RPLP0, RPLP2, RPS12, RPS18, RPS27A, RPS3, RPS6KA3, RPS8, RUVBL1, S100A8, S100A9, SAA1, SERPINA1, SERPINA10, SERPINA3, SERPINA4, SERPINA5, SERPINA6, SERPINA7, SERPINB1, SERPINC1, SERPIND1, SERPINF1, SERPINF2, SERPING1, SLC3A2, SOD1, SOD3, SPARC, SPP2, SPTA1, STIP1, STOM, TAGLN2, TF, TFRC, TGFBI, THBS1, TIMP1, TLN1, TMEM198, TMSB4X, TPI1, TPM1, TPM3, TTN, TTR, TUBA1B, TUBB1, TUBB4B, TYMP, UBA1, UBQLN2, UCHL5, VASN, VCAM1, VCL, VDAC1, VILL, VNN1, VPS13A, VTN, VWF, YWHAZ, ZYX

Column: 41591_2022_1850_MOESM5_ESM.xlsx-Fig3_g-Unnamed_21; 41591_2022_1850_MOESM3_ESM.xlsx-Supplementary_Table_13-Unnamed_2
Caption: proteins significantly dysregulated (false discovery rate (FDR)-adjusted P < 0.05) across stages of fibrosis, **1**  Supplementary Tables 1–29
Genes (28): A2M, ACTA2, ALDOB, APCS, APOH, ATRN, C7, CD44, CLEC3B, CST3, F13A1, FBLN1, GPX3, HPR, KRT18, LGALS3BP, LUM, LYVE1, PCYOX1, PIGR, PLXDC2, PPBP, PROCR, SERPINA1, SERPINF1, TGFBI, TNXB, VTN

Column: 41591_2022_1850_MOESM4_ESM.xlsx-Fig2_b-Gene_name; 41591_2022_1850_MOESM3_ESM.xlsx-Supplementary_Table_1-Unnamed_2
Caption: proteins significantly dysregulated (false discovery rate (FDR)-adjusted P < 0.05) across stages of fibrosis, **1**  Supplementary Tables 1–29
Genes (676): A1BG, A1CF, A2M, AADAT, ABCC6, ACACA, ACACB, ACADS, ACAT2, ACOT9, ACOX2, ACSL1, ACSS2, ACTA2, ACTB, ACTR3, ACY1, ADAM10, ADAMTSL4, ADD1, ADH1A, ADH1B, ADH4, ADH5, ADH6, ADI1, ADK, AEBP1, AFMID, AGFG2, AGL, AGRN, AGXT, AHCY, AHNAK, AKAP17A, AKR1A1, AKR1B1, AKR1C1, AKR1C4, AKR7A2, AKT2, ALAD, ALDH1L1, ALDH2, ALDH7A1, ALDH8A1, ALDOA, ALDOB, ALDOC, ALPL, AMPD2, ANGPTL6, ANK3, ANXA1, ANXA11, ANXA13, ANXA2, ANXA3, ANXA4, AOX1, AP3B2, APCS, APEH, APMAP, APOH, ARG1, ARHGAP1, ARHGAP45, ARHGDIB, ARHGEF1, ARPC1A, ARPC1B, ARPC2, ARPC3, ARPC4-TTLL3, ARPC5, ARSB, ASAH1, ASL, ASPDH, ASPG, ATL3, ATP6V1C1, ATRN, ATXN3, BAG3, BAX, BAZ1B, BBOX1, BCAM, BCKDK, BGN, BKGD, BLVRB, BPGM, C11orf96, C1QC, C2orf72, C7, CA1, CA2, CALD1, CALU, CAP1, CAPG, CAPN2, CAPNS1, CAPZA2, CAPZB, CAT, CAV2, CAVIN1, CBR3, CCDC158, CCDC90B, CCNL1, CCS, CCT6A, CD44, CD63, CD70, CD74, CD81, CD9, CES1, CFH, CFL1, CFL2, CHID1, CHLSN, CIAO1, CIRBP, CKAP4, CLEC3B, CLEC4G, CLEC4M, CLIC1, CLPTM1, CLSTN1, CLU, CLYBL, CMAS, CMBL, CNN2, CNN3, COBLL1, COL12A1, COL14A1, COL1A1, COL1A2, COL3A1, COL4A1, COL4A2, COL5A2, COL6A2, COL6A3, COMTD1, CORO1A, CORO1C, CPD, CPPED1, CPQ, CRIP1, CRIP2, CRYL1, CS, CSRP2, CST3, CTH, CYFIP1, CYGB, CYP2C19, CYP2J2, CYP4F11, CYP4F3, CYP51A1, CYP8B1, CYRIB, DAG1, DBI, DCAKD, DCN, DCPH1, DCTN2, DCXR, DDC, DHCR24, DHRS7B, DMGDH, DNAJC25, DNM2, DNPEP, DPT, DPYS, DPYSL2, DPYSL5, DRG1, DSTN, DTD1, DYNC1H1, DYNLT3, EBP, EHD1, EHD2, EHD3, EHD4, EIF2S1, EMILIN1, ENDOD1, ENG, EPB41L2, EPB42, EPHX2, EPS15L1, ERBIN, ERICH5, ERP44, ESD, ESRP2, ESYT1, ETF1, EVL, F13A1, FABP4, FABP5, FAH, FAHD2A, FARSB, FBLN1, FBLN2, FBLN5, FBN1, FCGR2B, FDFT1, FDPS, FDXR, FHL2, FHL3, FKBP1A, FKBP4, FLNA, FMO5, FN1, FNTB, FTCD, FUBP1, GALE, GALK1, GBE1, GCA, GCHFR, GCK, GCLC, GCLM, GCN1, GGT5, GLIPR2, GLO1, GLUD1, GLUL, GLYCTK, GNAO1, GNAQ, GNAS, GNB1, GNB4, GNE, GNG12, GNMT, GOT1, GPC6, GPD1, GPD1L, GPNMB, GPT, GPT2, GPX3, GRHPR, GSN, GSTA1, GSTA2, GSTP1, GSTT1, GSTZ1, GTF2F2, GUF1, GYS1, GYS2, H1-10, H1-2, H1-4, H1-5, H2AX, H2AZ1, H2BC12, H3-7, H4C1, HAAO, HADH, HAGH, HAO2, HBA1, HBB, HCFC1, HCLS1, HDDC2, HECTD1, HEXA, HEXB, HK1, HKDC1, HLA-DRA, HLA-DRB1, HMGB1, HMGB2, HMGCS1, HMGCS2, HMGN1, HMGN4, HNRNPAB, HNRNPH1, HNRNPR, HNRNPUL2, HP1BP3, HPR, HSBP1, HSD17B2, HSD17B6, HSPA2, HSPB6, HSPG2, IARS1, IDH1, IDI1, IFI16, IFIT3, IGFBP7, ILF3, ILK, INHBE, IQGAP1, IQGAP2, ISOC1, ISYNA1, ITGA6, ITGAV, ITGB1, ITPR2, KANK2, KCTD12, KHK, KIF5B, KRT1, KRT18, KRT19, KRT6A, KRT7, KRT8, KRT85, KYNU, LAMA5, LAMB2, LAMC1, LASP1, LBP, LCP1, LDHB, LEMD2, LGALS3, LGALS3BP, LGALS9, LHPP, LILRB1, LIMA1, LIME1, LLGL1, LMNA, LMNB1, LMNB2, LPA, LPP, LRP1, LSP1, LSS, LTBP1, LTBP4, LUM, LXN, LYVE1, MACROH2A1, MAP4, MAPK1, MAPK3, MARCKS, MAT1A, MAT2A, MBLAC2, MECP2, MFAP4, MICAL1, MME, MNDA, MOCS2, MPRIP, MRC2, MRPS35, MSN, MT-CO1, MT2A, MTHFD1, MTHFD1L, MVD, MVP, MXRA7, MYH10, MYH9, MYL12A, MYL6, MYLK, MYO1D, MYO6, NAPRT, NEGR1, NEXN, NGRN, NIBAN2, NID1, NID2, NIT2, NME2, NSDHL, NUCB1, NUCB2, NUDT5, NUMA1, NUP155, OAT, OGN, OLFML1, OLFML3, OPHN1, OPLAH, PACSIN3, PAH, PAICS, PALLD, PARVA, PBLD, PCBD1, PCGF6, PCNA, PCOLCE, PCYOX1, PCYT2, PDCD4, PDHB, PDIA5, PDLIM1, PDLIM3, PDLIM7, PDXP, PEA15, PEBP1, PGM1, PHKB, PHLDB1, PHYH, PIGR, PKLR, PKM, PLEC, PLEKHO2, PLIN2, PLIN3, PLP2, PLS3, PLXDC2, PMPCA, PMVK, PNP, PPA1, PPBP, PPL, PPP1CA, PPP1R12A, PPP3R1, PPP6R2, PRDX2, PRDX5, PRELP, PRKAB2, PRKRA, PRMT8, PROCR, PRPS1, PRPS2, PRPSAP2, PRR12, PRXL2A, PSAT1, PSMA1, PSMB6, PSMB7, PTGIS, PTMS, PTPN11, PTPN6, PTPRC, PYCARD, QDPR, QNG1, QPRT, RAC1, RAP1B, RBBP4, RBKS, RBM3, RBMX, RBP1, RBP5, RBPMS, RCC2, RDH16, RDX, RECQL, REEP6, RGS10, RGS3, RO60, ROCK2, RPL14, RPL35, RPL36A, RPS27, RPS6KA3, RRAS, RRAS2, RSU1, RTN4, S100A10, S100A11, S100A13, S100A16, S100A4, S100A6, SAMHD1, SCARB2, SEC14L2, SEC14L4, SEC23A, SEC24A, SEC31A, SELENBP1, SEPHS2, SEPSECS, SERPINA1, SERPINB1, SERPINB9, SERPINF1, SERPINH1, SH3BGRL, SH3BGRL3, SHMT1, SHTN1, SKP1, SLC20A2, SLC25A1, SLC25A24, SLC27A2, SLC27A5, SLC2A2, SLC44A2, SLC4A1, SLCO1B1, SLCO1B3, SNRPA1, SNX29, SOD1, SOD2, SOD3, SORBS1, SORD, SPATA25, SPR, SPTAN1, SPTBN1, SQLE, SQSTM1, SRI, SRP14, SRPRA, SRPRB, SRSF1, SSB, SSBP1, SSRP1, STAT1, STMN1, STMN2, STX4, STX7, SUB1, SUGT1, SULT1E1, SUN2, SUSD2, SYPL1, TAF15, TAGLN, TAGLN2, TAX1BP3, TBCB, TCEAL3, TECR, TES, TGFB1I1, TGFBI, TGOLN2, THEM6, THNSL1, THY1, TIGAR, TINAGL1, TJP1, TKFC, TLN1, TM7SF2, TMEM43, TMEM97, TMPO, TMSB10, TMT1A, TMX3, TNC, TNS1, TNS3, TNXB, TOM1L2, TOR1AIP1, TP53I3, TPD52L2, TPM1, TPM4, TPP2, TRIM28, TRIOBP, TRIP10, TRIP6, TRMT10C, TRPM7, TTC36, TUBA1B, TUBB, TXNDC5, UBE2I, UPB1, UTRN, VASP, VAT1, VCL, VILL, VIM, VTN, VWA1, WDR1, XDH, XPNPEP3, XRCC5, XRCC6, YBX3, YWHAB, YWHAH, YWHAZ, ZFYVE19, ZYX

Column: 41591_2022_1850_MOESM4_ESM.xlsx-Fig2_d-Gene_name
Genes (54): AKR1B1, ANXA1, ANXA2, C11orf96, C7, CFL1, COL5A2, DCN, EMILIN1, FABP4, FABP5, FBLN1, FBLN2, FBLN5, FBN1, FHL2, FKBP1A, GCN1, GPX3, GSTP1, HMGN1, IGFBP7, KRT19, LUM, LXN, MSN, MVP, MYL12A, NCSTN, NID2, NME2, PDLIM1, PKM, PLIN2, PLXDC2, PMPCA, PTPN11, S100A10, S100A11, SEC23A, SEC24A, SEC31A, SERPINB9, SPTBN1, TGFBI, THY1, TNC, TNXB, TRMT10C, TUBA1B, VASP, VILL, YWHAH, ZYX

Column: 41591_2022_1850_MOESM4_ESM.xlsx-Fig2_e-Gene_name
Genes (12): FABP5, FBLN1, FBLN5, FKBP1A, GCN1, GPX3, GSTP1, NME2, PLIN2, S100A11, TGFBI, TNXB

Column: 41591_2022_1850_MOESM3_ESM.xlsx-Supplementary_Table_4-Unnamed_2
Caption: proteins significantly dysregulated (false discovery rate (FDR)-adjusted P < 0.05) across stages of fibrosis, **1**  Supplementary Tables 1–29
Genes (1162): A1BG, A1CF, A2M, AADAT, AASS, ABAT, ABCB1, ABCB11, ABCC6, ABHD14B, ABLIM1, ABLIM3, ACACB, ACAD8, ACADS, ACADSB, ACAT2, ACBD3, ACBD4, ACIN1, ACMSD, ACO1, ACOT9, ACOX2, ACSL1, ACSM2B, ACSS2, ACTA2, ACTB, ACTN1, ACTR2, ACTR3, ACY1, ACY3, ACYP2, ADAM10, ADAMTSL4, ADD1, ADH1A, ADH1B, ADH4, ADH5, ADH6, ADI1, ADK, AEBP1, AFM, AFMID, AGFG2, AGK, AGL, AGMO, AGPAT1, AGPAT3, AGRN, AGT, AHCY, AHCYL2, AHNAK, AHSG, AIDA, AKAP1, AKAP17A, AKR1A1, AKR1B1, AKR1C1, AKR1C3, AKR1C4, AKR1D1, AKR7A2, AKT2, ALAD, ALCAM, ALDH1L1, ALDH2, ALDH6A1, ALDH7A1, ALDH8A1, ALDH9A1, ALDOA, ALDOB, ALDOC, ALPL, AMDHD1, AMPD2, ANGPTL6, ANK3, ANKRD35, ANPEP, ANTXR1, ANXA1, ANXA11, ANXA13, ANXA2, ANXA3, ANXA5, ANXA6, AOX1, AP1S2, AP2A1, APCS, APEH, APMAP, APOH, APOL3, ARF3, ARFIP1, ARG1, ARHGAP1, ARHGAP18, ARHGAP21, ARHGAP45, ARHGDIB, ARHGEF1, ARHGEF2, ARPC1A, ARPC1B, ARPC2, ARPC3, ARPC4-TTLL3, ARPC5, ARRDC1, ASAH1, ASGR1, ASGR2, ASL, ASPDH, ASPG, ASPN, ASS1, ATG2A, ATL3, ATP13A1, ATP1B3, ATP6AP1, ATP6V1C1, ATXN3, B2M, BAG3, BAIAP2L1, BAX, BAZ1B, BBOX1, BCAM, BCAT2, BCLAF1, BGN, BKGD, BLVRB, BOLA2, BPGM, BPNT2, BRCA2, BRCC3, C11orf96, C1QB, C1QC, C1R, C1S, C1orf53, C2, C2orf72, C7, CA1, CA14, CA2, CACYBP, CALCA, CALD1, CALU, CAMK2B, CANX, CAP1, CAP2, CAPG, CAPN2, CAPNS1, CARHSP1, CAST, CAT, CAV1, CAV2, CAVIN1, CAVIN3, CBR3, CBX3, CCDC158, CCDC90B, CCNL1, CCS, CD2BP2, CD44, CD58, CD59, CD63, CD70, CD74, CD81, CD9, CDC34, CDC37, CEP350, CES1, CFH, CFL1, CGNL1, CHID1, CHMP4B, CIAO1, CIRBP, CKAP4, CLEC3B, CLEC4G, CLEC4M, CLIC1, CLIP2, CLPTM1, CLSTN1, CLTA, CLTCL1, CLU, CLYBL, CMAS, CMBL, CNBP, CNN2, CNN3, COBLL1, COL12A1, COL14A1, COL1A1, COL1A2, COL3A1, COL4A1, COL4A2, COL5A1, COL5A2, COL6A1, COL6A2, COL6A3, COL6A6, COPG2, COPZ1, CORO1A, CORO1C, CORO7-PAM16, CP, CPA3, CPD, CPM, CPPED1, CRIP2, CRYAB, CRYL1, CS, CSRP2, CST3, CTNNA1, CTSC, CTTN, CXADR, CYB5B, CYBRD1, CYFIP1, CYGB, CYP11B1, CYP1A2, CYP2A6, CYP2C8, CYP2J2, CYP4A11, CYP4F11, CYP4F2, CYP4F3, CYP51A1, CYP8B1, CYRIB, DAG1, DBI, DCAF11, DCAKD, DCN, DCPH1, DCTN1, DCTN2, DCTN5, DCTPP1, DCXR, DDC, DDT, DDX1, DDX52, DEK, DENND4C, DEPTOR, DHCR24, DHRS1, DHRS7B, DHX16, DLST, DMD, DNAJC1, DNM2, DNPEP, DPT, DPYD, DPYS, DPYSL2, DPYSL5, DTD1, DTNA, DTYMK, DUT, DYNC1H1, DYNC1I2, DYNLL2, DYNLT3, EBP, EEA1, EGFL7, EHBP1L1, EHD1, EHD2, EHD3, EHD4, EIF2AK2, EIF2S1, EIF4A3, EIF4B, ELOC, EMC1, EMD, EMILIN1, ENDOD1, ENG, ENO3, ENTPD5, EPB41L2, EPB41L5, EPB42, EPHX2, EPPK1, EPS15L1, EPS8, ERAP1, ERBIN, ERH, ERICH5, ERO1A, ESD, ESRP2, ESYT1, ESYT2, EVL, EWSR1, EXOC4, EXOC7, F13A1, FABP4, FABP5, FAH, FAHD2A, FAM3C, FARSB, FAS, FAU, FBLL1, FBLN1, FBLN2, FBLN5, FBN1, FBXO22, FCGR2B, FCHO2, FDFT1, FDPS, FDXR, FGGY, FGL1, FHL2, FHL3, FKBP11, FKBP1A, FKBP2, FKBP4, FLNA, FLOT1, FLOT2, FN1, FN3K, FTCD, FUBP1, GALE, GALK1, GALT, GATAD2B, GBE1, GCA, GCDH, GCHFR, GCK, GCKR, GCLC, GDA, GDI1, GET3, GFM2, GFPT1, GGACT, GGT1, GGT5, GLIPR2, GLO1, GLS, GLUD1, GLUL, GLYAT, GLYCTK, GMDS, GMPPA, GMPPB, GNA11, GNA13, GNAI3, GNAO1, GNAQ, GNB2, GNB4, GNE, GNG12, GNMT, GOPC, GPC6, GPD1, GPD1L, GPHN, GPNMB, GPR180, GPT, GPT2, GPX3, GPX4, GRB2, GRHPR, GSK3B, GSN, GSR, GSTA1, GSTA2, GSTA3, GSTP1, GSTZ1, GTF2F2, GUF1, GYS1, GYS2, H1-10, H1-2, H1-4, H1-5, H2AX, H2AZ1, H2BC12, H2BC26, H3C4, H4C1, HAAO, HADH, HAGH, HAO1, HAO2, HBA1, HBA2, HBB, HCFC1, HCLS1, HDAC1, HEBP1, HEBP2, HEPH, HEXA, HEXB, HGD, HIP1R, HK1, HKDC1, HLA-A, HLA-DRA, HLA-DRB1, HM13, HMGB2, HMGCS1, HMGCS2, HMGN1, HMGN4, HMOX2, HNRNPA0, HNRNPA1, HNRNPAB, HNRNPH1, HNRNPK, HNRNPR, HNRNPUL2, HOOK3, HP1BP3, HPD, HSD17B2, HSD17B6, HSD17B7, HSP90B1, HSPA2, HSPA6, HSPB6, HSPG2, HVCN1, HYOU1, IARS1, ICAM1, IDE, IDH1, IDH3B, IDH3G, IDI1, IFI16, IFIT3, IFT25, IGFBP7, IGLL5, IKBIP, ILF3, ILK, INHBE, IQGAP1, IQGAP2, IRF9, ISG15, ISOC1, ISYNA1, ITGA1, ITGA6, ITGA8, ITGAM, ITGAV, ITGB1, ITGB2, ITIH3, ITPR2, KANK2, KCTD12, KEAP1, KHDRBS1, KHK, KIF11, KIF4A, KIF5A, KIF5B, KIFBP, KNG1, KRT1, KRT17, KRT18, KRT19, KRT6A, KRT7, KRT79, KRT8, KRT85, KYNU, L3MBTL2, LAMA4, LAMA5, LAMB2, LAMC1, LAMP2, LAP3, LARS1, LASP1, LBP, LBR, LCN2, LCP1, LDHB, LEMD2, LGALS3, LGALS3BP, LGALS9, LHCGR, LHPP, LILRB1, LIMA1, LIME1, LIN7A, LLGL1, LMAN1, LMNA, LMNB1, LMNB2, LOC102724971, LPA, LPIN2, LPP, LRP1, LRRC47, LRRC59, LSP1, LSS, LTBP1, LTBP4, LUM, LXN, LYRM4, LYVE1, MACROH2A1, MACROH2A2, MAOA, MAOB, MAP1S, MAP4, MAPK1, MAPK3, MAPRE2, MAPRE3, MARCKS, MARCO, MAT1A, MAT2A, MATR3, MBLAC2, MBOAT7, MCAM, MDH1, ME1, ME2, MECP2, METAP2, METTL26, MFAP4, MICAL1, MICALL2, MIMS1, MKRN2, MME, MNDA, MOB1B, MOCS2, MPDZ, MPO, MPRIP, MPST, MRC1, MRC2, MRE11, MRPL11, MRPL24, MRPL28, MRPL45, MSN, MSRA, MT-ATP8, MT-CO1, MT-ND1, MT2A, MTHFD1, MTHFD1L, MVD, MVP, MXRA7, MYH10, MYH9, MYL12A, MYL6, MYLK, MYO1D, NAP1L4, NAPRT, NARS1, NBN, NCKAP1, NCSTN, NDRG2, NDUFA12, NDUFA13, NDUFA6, NDUFA9, NDUFB5, NDUFB9, NDUFC2, NDUFS5, NDUFS6, NDUFS7, NDUFV1, NEGR1, NES, NEXN, NF1, NFKB2, NGRN, NHERF2, NIBAN2, NID1, NID2, NIT2, NMNAT1, NMT2, NONO, NOTCH3, NPC2, NPTN, NRP1, NSDHL, NT5DC1, NUCB1, NUCLEOLIN, NUDCD2, NUDT21, NUDT5, NUMA1, NUP155, NUP93, OAT, OGN, OLFML1, OLFML3, OPHN1, OPLAH, OVCA2, OXCT1, P3H1, P4HA1, PA2G4, PACS1, PACSIN3, PAFAH1B3, PAH, PAICS, PALLD, PALM, PALM2AKAP2, PALM3, PAPSS1, PARK7, PARS2, PARVA, PAWR, PBLD, PC, PCBD1, PCBD2, PCDH7, PCGF6, PCK2, PCOLCE, PCYOX1, PCYT2, PDCD4, PDHA1, PDLIM1, PDLIM3, PDLIM7, PDPR, PDXP, PEA15, PEBP1, PECAM1, PEX13, PFDN2, PFKM, PGM1, PGM5, PGRMC1, PGRMC2, PHGDH, PHKA2, PHKB, PHKG2, PHLDB1, PHLDB2, PHYH, PHYHD1, PICALM, PIGR, PKLR, PKM, PLBD2, PLCL1, PLEC, PLEKHO2, PLIN1, PLIN3, PLOD3, PLP2, PLS3, PLXDC2, PML, PMVK, PNP, PNPT1, POGLUT1, POLE, POLR2A, PON1, PPA1, PPBP, PPIB, PPL, PPP1CA, PPP1CC, PPP1R12A, PPP1R18, PPP1R2, PPP1R9B, PPP3R1, PPP4C, PRDX1, PRDX2, PRDX6, PRELP, PRKAB2, PRKDC, PRKG1, PRKRA, PRMT1, PRMT8, PROCR, PRPS1, PRPS2, PRPSAP2, PRR12, PRX, PRXL2A, PSAT1, PSIP1, PSMA6, PSMB1, PSMB5, PSMB6, PSMB7, PSME2, PTGFRN, PTGIS, PTMS, PTPN11, PTPN12, PTPN6, PTPRC, PUS1, PXDN, PXMP2, PXN, PYCARD, QDPR, QNG1, QPRT, R3HCC1, RAB11B, RAB35, RAB6A, RAB8B, RAC1, RAC2, RAD50, RALB, RALY, RANGAP1, RASA3, RBBP4, RBBP9, RBKS, RBM3, RBM42, RBP1, RBP5, RBPMS, RCC2, RDH10, RDH13, RDH16, RDX, RECQL, RELA, RGS10, RGS3, RHOB, RHOG, RICTOR, RIDA, RMDN2, RNF126, ROCK2, RPAP3, RPL13, RPL14, RPL17, RPL18, RPL23A, RPL24, RPL27, RPL31, RPL35, RPL36, RPL36A, RPLP2, RPS25, RPS26, RPS27, RPS5, RPS6KA3, RRAS, RRAS2, RRM2B, RSU1, RTCB, RTN4, S100A10, S100A11, S100A13, S100A16, S100A6, SAE1, SAFB, SAMHD1, SARDH, SCAMP3, SCLY, SCRN1, SDC2, SEC14L2, SEC14L4, SEC22B, SEC24B, SEC62, SELENBP1, SEPHS2, SEPSECS, SERPINA1, SERPINB1, SERPINB8, SERPINB9, SERPINF1, SERPINH1, SFT2D3, SFXN3, SH3BGRL, SH3BGRL3, SH3GLB1, SH3KBP1, SHC1, SHMT1, SHROOM1, SHTN1, SIGLEC9, SKIC3, SLC16A1, SLC16A2, SLC20A2, SLC22A9, SLC25A1, SLC25A20, SLC25A24, SLC26A1, SLC27A2, SLC27A4, SLC27A5, SLC2A1, SLC2A2, SLC30A7, SLC31A1, SLC44A2, SLC4A1, SLCO1B1, SLCO1B3, SMARCE1, SMURF1, SNRNP70, SNRPA1, SNRPD2, SNU13, SNX12, SNX18, SNX29, SOD1, SOD2, SOD3, SON, SORBS1, SORBS2, SORBS3, SORD, SOWAHC, SPAG9, SPARC, SPATA20, SPATA25, SPR, SPRYD7, SPTA1, SPTAN1, SPTB, SPTBN1, SPTBN2, SQLE, SQSTM1, SRI, SRM, SRP14, SRPRA, SRSF1, SRSF7, SSB, SSBP1, SSH3, SSRP1, STAT1, STK24, STMN1, STMN2, STX18, STX4, STX7, STXBP4, STXBP5, SUB1, SULT1A2, SULT1E1, SUMF1, SUN2, SUOX, SUPV3L1, SUSD2, SYAP1, SYMPK, SYNPO2, SYPL1, TAF15, TAGLN, TAGLN2, TALDO1, TAP1, TAP2, TAX1BP3, TBCB, TBL1XR1, TCEAL3, TECR, TES, TF, TFAM, TGFB1I1, TGFBI, TGOLN2, THADA, THEM6, THNSL1, THY1, TINAGL1, TJP1, TJP2, TKFC, TLN1, TLN2, TM7SF2, TMED2, TMEM167A, TMEM231, TMEM43, TMEM97, TMOD3, TMPO, TMSB10, TMX1, TMX3, TNC, TNFAIP2, TNPO1, TNRC18, TNS1, TNS3, TNXB, TOM1, TOM1L2, TOP1, TPD52L2, TPM1, TPM2, TPM4, TPP2, TPR, TPT1, TRIM28, TRIOBP, TRIP10, TRIP6, TRMT10C, TRPM7, TSFM, TSG101, TSLIG3B, TSPO, TTC28, TTC36, TTC38, TTPAL, TUBA1B, TUBB2A, TUBB6, TWF1, TWF2, TXNDC12, TXNDC5, UACA, UBE2I, UBE2Q1, UBXN1, UGP2, UGT2B10, UGT2B15, UGT2B7, UNC13B, UNC45A, UPB1, UQCRFS1, UQCRQ, USP39, USP9X, UTRN, VAMP5, VAMP8, VASP, VAT1, VCAN, VCL, VDAC1, VILL, VIM, VPS11, VPS18, VPS26A, VPS28, VPS35L, VSNL1, VTN, VWA1, VWA5A, WDR1, WDR27, WDR37, XDH, XPNPEP3, XRCC5, XRCC6, YAP1, YARS2, YBX3, YWHAB, YWHAH, YWHAZ, ZC3HAV1, ZDHHC5, ZFYVE19, ZMPSTE24, ZRANB2, ZYX
